Source: Rummagene, which extracts columns of genes from supplementary tables. Genes are given as human symbols even where the study used another organism, and not in the table's order.

Genes (373): ABCC8, ACSL1, ADAM17, ADCY4, ADNP, AGAP6, AGO1, AHR, ALKAL1, ANK2, ANK3, APEX1, APLP1, APLP2, APOE, APOLD1, APOO, APP, ARG1, ARHGAP20, ASB1, ATF5, ATG14, ATG5, ATP6V0E1, AUTS2, AVPR1A, BACE1, BAX, BBS1, BBS4, BCL2, BCOR, BDKRB2, BGLAP, BMP4, BRK1, BUB1, C1QBP, CACNG4, CACNG5, CALR, CAMP, CAMTA1, CAPZA3, CARD8, CBFB, CBX5, CCL15, CCN1, CD38, CD40, CDC14B, CELA1, CERS2, CHAMP1, CHMP1B, CHRNA10, CLASP1, CLDN1, CLIP3, COA8, CPLX3, CRACR2A, CSRP3, CTTN, CTTNBP2, CX3CL1, CXCR5, CYP4F11, DCDC1, DDX39B, DERL3, DLG5, DLL4, DPM3, DUSP22, EDC3, EIF3E, EIF4B, EIF5A2, EPHA4, EPHA6, EPRS1, ERCC2, ERCC6, ERN1, ESD, ETV3L, EVL, EXOSC3, F2, F2RL1, F7, FDX1, FETUB, FGF3, FGFR1, FKBP4, FLNA, FLOT2, FOXD1, FOXE3, FOXP2, FPR1, FUNDC2, GAS6, GDA, GDNF, GFRA1, GJC2, GM2A, GPC3, GPER1, GPR18, GPR21, GPX7, GRIN2A, GTF2I, GUCY2D, H4C11, HACD3, HCRTR1, HDAC9, HES1, HFE, HIF1A, HIPK2, HK1, HLA-DQA2, HLA-E, HLA-G, HMGCL, HNRNPC, HOXA2, HOXA3, HSP90B1, HSPA1B, HTR2B, IAPP, ICE1, ID1, IDH1, IFITM1, IFNA17, IFT74, IGF2R, IHH, IL21, IL2RA, IL4, IL6ST, IMPACT, INSIG1, INSL3, INTU, ITGB1BP1, ITSN2, IZUMO1, KCNJ10, KCNJ6, KCNMB1, KMT2E, KPNA3, KRT33B, LEPR, LMOD2, LPL, LPO, LRIG2, LRP1, LRRTM2, LRRTM3, LTA, LTF, MACF1, MAP2K5, MAP6, MAPK3, MAPKAP1, MAPKBP1, MAPT, MAS1, MBIP, MEF2C, MIS12, MKS1, MLH1, MOCOS, MPV17L, MRPL12, MRPS11, MST1, MSX2, MTM1, MUC5AC, MUL1, MYBPC2, NADSYN1, NBN, NBR1, NCAPG2, NCS1, NDUFS3, NEDD4, NEXMIF, NF1, NFE2L2, NFYC, NLGN1, NOD2, NPHP4, NPHS1, NR1H2, NR5A1, NR6A1, NSD2, NTSR1, NUMB, NUP88, ODAD1, OR13J1, OR2A25, OR4F21, OR4K3, OR8H3, P2RX1, P2RX3, P2RY4, PAFAH1B1, PALM3, PAQR8, PAX6, PBLD, PDE4D, PDGFC, PDGFRA, PENK, PGF, PHLDB2, PIGP, PIM3, PITPNB, PITX3, PLA2G15, PLA2G1B, PLA2G6, PLA2R1, PLAA, PLCL2, PLEKHA1, POLR3K, PPARD, PPIA, PPP2R1A, PPP2R3B, PRAMEF10, PRDM14, PRKAA1, PRKAB2, PRKACA, PRKACB, PRKAR2A, PRKCE, PRKD1, PRKRA, PRSS8, PSEN1, PSMA5, PSMB1, PSMB2, PSMB8, PSMD6, PTAFR, PTK2B, PTPN11, RAB12, RAB5A, RAC1, RAD51C, RAN, RBFOX2, RBM24, RBM26, RECQL5, RGS18, RGS20, RILP, RNF149, ROBO1, ROCK1, RPL28, RPS21, RTN4RL2, RUFY3, RUVBL1, RXRA, RYK, S100A10, SALL1, SCAMP1, SDC4, SDHAF3, SEMA6A, SEPSECS, SERPINA1, SESN2, SETMAR, SHH, SHISA7, SIAH2, SIK3, SLC11A1, SLC22A17, SLC2A8, SLC36A1, SLC36A3, SLC39A12, SLC66A1, SLC6A8, SLC8A3, SLFN13, SMAD1, SMAD4, SMAD7, SMARCA4, SMPD3, SMU1, SNCA, SNRNP70, SNX6, SOCS2, SOX9, SPAG9, SPATA2, SRC, SRSF9, SS18L2, SSTR5, TAT, TFPI, TGFBR1, TGFBR2, THRA, TIAM1, TIMP1, TNC, TNFAIP3, TNFAIP8, TNFSF14, TNFSF9, TNPO1, TRIM25, TULP3, TWF1, TWNK, UBAP1, UBE2D3, UBE2E1, UBE2S, UQCRC2, VAMP2, VASP, VDR, VPS13C, WAPL, WASF1, WEE2, WNT2, WRN, WTAP, ZEB1, ZFAND1
Column: bt-30-1-98-supple2.xlsx-GO_BP-Unnamed_355

Genes (373): ABCD3, ABLIM3, ACAA1, ACACA, ACAD9, ACKR3, ACVRL1, ADA2, ADGRE2, AGTPBP1, AKIRIN1, AKT1, AMIGO2, ANXA13, APOA1, APOL2, APP, AQP8, AR, ARAP3, ARG2, ARHGAP18, ARNT, ARRB1, ARSA, ASAP1, ATM, ATP2B4, ATP5F1D, ATP6V0A2, ATP8B4, ATXN2, AUTS2, BABAM1, BAD, BEX3, BFAR, BIN3, BLID, BNIP3, BPTF, BRD4, BUB1B, BUD31, C1QB, CACNG4, CALR, CAPN2, CAPRIN2, CBLC, CCL16, CD44, CDA, CDC14A, CDC6, CDH23, CEACAM1, CEMIP2, CHMP5, COG3, CRB1, CSTF1, CTR9, CTTN, CYFIP1, DAZ3, DCDC2, DOCK6, DSCC1, DYRK1B, EIF4EBP1, ELANE, EME2, EPHA2, EPHA7, EPN2, ERBB2, ERLEC1, ERN1, ESR1, ESRRB, F10, F2R, F3, FAIM2, FASTKD2, FBXW12, FECH, FGF4, FGFR2, FNDC5, FOLR2, FOXS1, FPR2, FRMD7, FUZ, GFRA2, GHRL, GHSR, GNL1, GOSR1, GPC3, GPR27, GPR3, GPR35, GPS2, GPX1, GRIA1, GRIN2B, H4C3, HABP4, HAS1, HAUS8, HDAC3, HDAC7, HESX1, HEYL, HFE, HLA-DQB1, HLA-F, HMGCS1, HNRNPD, HOXA3, HOXA5, HSBP1, HSD3B1, HSPA5, HTR1B, HTT, HYAL1, ICAM1, ID2, IDH2, IFNA2, IFNA21, IFNAR1, IGF1R, IL2RB, IL4R, IL7, IPO5, IREB2, JMJD8, KANK1, KCNJ11, KCNJ8, KCNMB3, KCNN1, KLF4, KMT2A, KPNA4, KRT34, LAX1, LFNG, LHPP, LHX1, LONP2, LRP1, LRP2, LYN, MAGEA2B, MAP2K1, MAP2K4, MAP3K15, MAP3K7, MAPK1, MAPK7, MAPT, MBL2, MCIDAS, MCM7, MEN1, MICAL1, MICALL2, MICU2, MKS1, MMS19, MRPS12, MRPS2, MRPS9, MST1R, MT3, MTMR9, MUC6, MYBPC3, MYC, NCAPH, NCBP2, NCK2, NCOA1, NDUFS4, NEDD9, NEUROD4, NF2, NIN, NINJ1, NKX6-1, NME1, NOP14, NPPA, NR1H4, NRAP, NRARP, NTN1, NUP155, NUP214, NUP98, ODF2, OR13J1, OR4N4, OR5B3, OR5T3, ORAI1, P2RX4, P2RY6, PA2G4, PACSIN1, PAK2, PANX2, PARP9, PCGF2, PDE6B, PDGFA, PDPR, PDX1, PEX19, PF4, PGM2, PI4K2B, PIAS1, PIDD1, PIK3C2G, PIK3CD, PIP4K2C, PIP5K1C, PLA2G10, PLA2G3, PLCB1, PLCH2, PLK1, POLDIP2, PPARA, PPARG, PRDX5, PREX1, PRKAA2, PRKACA, PRKACB, PRKAR1A, PRKAR2B, PROX1, PRPF19, PSMA6, PSMB2, PSMB3, PSMB9, PSMD10, PSMF1, PTEN, PTK2B, PTPN14, PYCARD, QDPR, RAB27A, RAB8A, RAC3, RAD51B, RAP1A, RBM41, RBP4, RBPJ, RBX1, REST, RET, RGMB, RGS11, RIMS1, RIPOR1, RNF185, ROBO2, RP1, RPL29, RPS23, RRAGD, RTN4RL2, RUNX2, RYR1, RYR2, S100A13, SDCBP, SDK1, SELENOS, SEMA4C, SETX, SGCD, SHANK2, SHANK3, SHC3, SHISA9, SIAE, SIRT1, SLC25A37, SLC25A38, SLC2A9, SLC30A10, SLC39A13, SLC6A9, SLC9A1, SLIT2, SLN, SLX1A, SMAD3, SMAD7, SMOC2, SMPD3, SNRPA, SOCS1, SOCS3, SOD2, SPARCL1, SPATA46, SPRR1A, SSC5D, STAP1, STAR, STX19, STX1A, SZT2, TAF1, TAPT1, TCF12, TCN1, TERB1, TEX14, TGFBR3, THADA, THBS1, THRB, THY1, TIGAR, TIMP4, TLR3, TMF1, TMOD4, TNFRSF14, TNFSF9, TP53INP1, TRAF3, TREML4, TRIM11, TRIM26, TRIM35, TRIM39, TRIM54, TRPM4, TRPV4, TWF1, TWIST1, UBE2G1, UBE2L3, VAMP7, VASH1, VCAM1, VCP, VEGFA, WASL, WNK2, WNT3, XRCC1, YWHAB, ZBTB7B, ZEB2, ZNF451
Column: bt-30-1-98-supple2.xlsx-GO_BP-Unnamed_356

Genes (371): ABCD1, ACAD11, ACTA2, ADAM22, ADAM9, ADGRB2, ADGRF5, ADPRM, AGPAT5, AKT2, ALOX12, AMIGO3, ANGPT2, ANKRD6, AOAH, APOE, APP, AR, ARC, ARHGEF26, ARID4B, ARSB, ATOH1, ATP2A2, ATP6V1E2, ATP6V1H, BARD1, BBS2, BMP7, BTK, CASP3, CAV1, CCDC22, CCKBR, CCL11, CCL17, CCL3, CCL5, CCN1, CDC20, CDK10, CDK19, CDKL3, CFP, CHD5, CLRN1, CPNE6, CRB2, CRTC3, CSTF2, CTDP1, CUX2, CX3CL1, CXCL9, DAZ2, DDR2, DHFR, DHTKD1, DMAC2L, DNAJC15, DNAJC3, DTNBP1, DUS2, EED, EID3, EIF4E, EIF4G1, EPGN, EPHA8, EPS8L3, EREG, ESR1, ESR2, ETFA, EYA4, F7, FABP5, FBLN1, FCHSD1, FER, FGF5, FGG, FHDC1, FLT1, FOXG1, FOXO1, FOXO3, FPR3, FYN, GAL, GATA1, GATA2, GCNT4, GDNF, GFPT2, GFRA3, GNS, GPER1, GREM1, GRIP1, GRM1, GRN, GSX1, H4C8, HADHA, HAS2, HEBP2, HES5, HGF, HGS, HIP1R, HK3, HLA-DQB2, HLA-E, HLA-G, HMGCS2, HMOX1, HNRNPU, HOXA4, HOXA7, HSD17B2, HSD3B2, HSP90AA1, HTR1B, HTR2A, HYAL3, ID3, IDE, IFIT1, IFNB1, IFNG, IFT122, IHH, IL12B, IL1B, IL2RG, IL5, IL7R, INO80E, IQSEC1, IRF8, IRGM, ITGA2, ITGA3, KCNJ12, KCNJ9, KCNK13, KCNN2, KDM1A, KLRK1, KPNA5, KRT6A, LAMP3, LARS1, LCP2, LGALS1, LHX2, LOX, LPCAT1, LRP3, LRP5, LRP8, LTA, LTB, MAD2L1, MAFG, MAP2K1, MAP2K2, MAP3K12, MAPK3, MARK1, MBP, MDM2, MED1, MEFV, MEIOC, MEIS3, MICU3, MLH1, MLKL, MMD2, MNAT1, MRPL1, MSX1, MT-CO2, MT3, MTM1, MUC7, MYH14, MYH2, NAPB, NCKIPSD, NEDD4, NHERF1, NID1, NINJ2, NKX2-1, NME2, NNAT, NOS1AP, NPHP3, NPRL3, NR1D2, NR1H2, NR3C1, NRP2, NSD3, OR13C2, OR2Z1, OR5T1, OR9K2, ORC1, OSTN, P2RX2, PAFAH1B2, PAK1, PBLD, PBX1, PDCD4, PDE4D, PDE5A, PDGFB, PDGFRB, PEBP1, PELI2, PEX2, PF4, PHF23, PIK3CA, PIK3CG, PIRT, PLA2G3, PLA2R1, POMC, PPARD, PPID, PPP1R14A, PPP1R9A, PRCC, PREX1, PRKAA1, PRKACB, PRKACG, PRKCD, PRKCI, PRKD2, PRKN, PRP4K, PRR5L, PSEN1, PSMA7, PSMB3, PSMB4, PSME4, PTEN, PVALB, RAB13, RAB21, RAB3GAP1, RAC1, RAD51D, RALB, RANBP3L, RAP1B, RAPGEF1, RASAL3, RASIP1, RBP4, RBPJ, RCC2, RDH5, RELA, RERE, RGCC, RGS9, RHOQ, RIOK3, RIPK2, RNF212, RNF6, RNF7, RP1L1, RPA1, RPL26L1, RPL31, RPS24, RRP7A, RYK, RYR2, S100B, SALL1, SCARB2, SCRIB, SCYL2, SDF2L1, SEC22B, SEMA4A, SEMA4C, SENP6, SERPINB1, SERPINC1, SET, SFRP1, SH3KBP1, SIRT1, SKIC8, SLAIN2, SLC35A5, SLC6A11, SLITRK6, SLN, SMAD4, SMAP2, SMARCAD1, SMCHD1, SMURF1, SNAP29, SNCA, SNRPA1, SNTA1, SNX5, SOCS5, SP1, SPC25, SPO11, SPRR1B, SRSF1, STAT1, STX4, SULT1B1, SUSD2, SYK, SYT12, SYVN1, TAF9B, TCN2, TERT, TGFB1, TGM1, TGS1, TIMP1, TLR2, TLR4, TLR9, TMEM108, TMEM38B, TMOD3, TNF, TNFRSF1B, TNFSF11, TRAF6, TRIM27, TRIM8, TUBB8, TYROBP, UBASH3B, UBE2G2, VDAC2, VGF, VTN, WAC, WBP2, WDR33, WNK1, WNT10A, WNT5A, XRCC3, YWHAE, ZFPM2, ZFYVE26, ZNF365
Column: bt-30-1-98-supple2.xlsx-GO_BP-Unnamed_357

Genes (371): ABCA4, ABCC8, ABR, ACACB, ADAM19, AIM2, AKR1B1, AKT1, ALKBH1, AMFR, APOD, APOH, ARHGAP21, ARHGEF5, ARID1A, ARPIN, ARRB2, ATOH1, ATP13A5, ATP6V0A4, AUTS2, BAG6, BANK1, BCHE, BDNF, BIN1, BMAL1, BMP4, BOC, BRIP1, C1QC, CALM1, CAMSAP3, CARD8, CCL18, CCL19, CCL2, CD14, CD74, CDC25C, CDC26, CDON, CEP164, CHST15, CHTOP, CSTF3, CTTNBP2NL, CYFIP2, DACT1, DCUN1D1, DERL2, DKKL1, DLL1, DNAH7, DOCK4, DYNC2LI1, EIF4E3, EIF4EBP1, EIF4G1, EIF5, EIF6, ENPP1, EPHB1, EPPK1, ERCC3, ETFB, EZH2, F10, F2, F2RL1, FADD, FBH1, FES, FFAR3, FGF6, FGFBP1, FGR, FHIP1B, FMR1, FOLR3, FOXA2, FOXO3, FOXP1, FPR2, FXR1, GAB1, GAS2, GATA3, GCLC, GDF3, GHRL, GKN1, GLI1, GNPAT, GOSR2, GPER1, GPI, GPR37, GRIP1, GRM6, GRN, GZMB, H4C2, HADHB, HAS3, HFE, HIPK2, HLA-A, HLA-DRA, HLCS, HMGB1, HOXA11, HOXA5, HSD11B2, HSF1, HSP90AB1, HSPBP1, HTR2A, HTR3A, ID4, IFNA1, IFNB1, IFNG, IFT57, IHH, IKBKB, IL1RAP, IL2, IL3, IL6, IL9, ING2, IQGAP1, ISLR2, ITCH, ITGA3, ITGB1, KANSL1, KAT2B, KCNAB2, KCNJ10, KCNJ13, KCNK12, KCNN3, KDM4A, KDM6A, KIF3B, KIFAP3, KNL1, KRT35, KRT7, KRTAP1-3, LEP, LGALS3, LOXL2, LRP4, LTBP1, LTF, MACF1, MAGEA2B, MAN2B1, MAP2K3, MARK3, MC3R, MCCC1, MECOM, MECP2, MED19, MEF2C, MEP1B, MESP1, MFF, MLST8, MPG, MRPL17, MRPL44, MSX2, MTMR14, MTMR3, MUC5B, MUSK, MYB, MYD88, MYH3, MYH9, MYOCD, MZB1, NADSYN1, NALF2, NAPEPLD, NCBP3, NECTIN1, NEFH, NEK1, NINJ1, NLRP7, NME3, NMT1, NOD2, NOS3, NRAP, NRG1, NRP1, NSUN3, NT5C1A, NTN1, NUMA1, OGG1, OPN3, OPRD1, OR10H5, OR13C2, OR1L6, OR8K1, OTP, OVOL1, P2RY12, PADI3, PAFAH1B2, PAFAH1B3, PAK1, PATZ1, PCSK9, PDE6A, PDGFC, PDGFRA, PDIA3, PEX5, PF4V1, PGC, PHLDB2, PI4K2A, PIH1D1, PIK3CB, PKN1, PLAA, PLCL2, PLEK, PLEKHG4, PMCH, POU1F1, PPARG, PPBP, PPP1CA, PRDM2, PRDX2, PRKAA1, PRKAA2, PRKAG1, PRKAR1A, PRODH2, PRR5L, PRSS2, PSKH1, PSMB1, PSMB10, PSMB4, PSMB5, PSMD10, PSPN, PTCD2, PTGS2, PTH, PTK2, PTK2B, PUM2, RAB14, RAB18, RAB3GAP1, RAD51C, RAD52, RANGAP1, RAP1GDS1, RARA, RASIP1, RELA, RELB, REN, RGS2, RHBDD1, RHOA, RNF175, ROBO1, RPA2, RPL23, RPL32, RPS27, RSPO2, RUNX1, RYR3, SARM1, SCARA5, SCRIB, SDC1, SDC4, SELE, SERPINF1, SERPING1, SETX, SIRT2, SLC25A4, SLC30A5, SLC52A1, SLC66A2, SLC6A12, SLC9C1, SMAD6, SMPD1, SMPD3, SNRNP70, SNRPB, SNTA1, SOCS5, SOD1, SOX17, SOX9, SP100, SPEN, SPG7, SPRR2A, SRSF2, SSH2, STAT6, STOX1, STRA8, SULF1, SUZ12, SV2C, SYN1, TBC1D15, TBK1, TCTA, TFAP4, TH, THBS1, THOC5, TIMP2, TMEM131L, TMEM41B, TMOD2, TMSB4Y, TNF, TNFRSF12A, TNFRSF14, TNPO1, TP53INP2, TP63, TRAF6, TRH, TRIM37, TRIM41, TRPM1, TSC1, TSNARE1, TUBB2B, UBE2H, UBE2Z, UCN, USP7, VANGL2, VEGFA, VEGFC, VPS35, VPS4A, VSTM2A, VWF, WNT2, WNT6, XRCC5, YWHAG, ZNF706
Column: bt-30-1-98-supple2.xlsx-GO_BP-Unnamed_358

Genes (366): A2M, ABCF1, ABL2, ACKR3, ACKR4, ADIPOQ, AFF2, AFG1L, AIF1, ALOX5, AMBP, ANO1, ANP32A, ANXA1, ANXA8, APC, AQP1, ARFIP1, ARHGAP23, ATP5F1E, ATP5IF1, ATP6V0D1, ATP6V1H, ATP7A, AXL, BAD, BBS4, BECN1, BNIP3, BNIP3L, BRPF1, C1QBP, C1R, CA2, CACNB3, CARD10, CARD14, CATSPER3, CAV1, CBX6, CCDC40, CCL19, CCL3, CCN1, CCNY, CD180, CD320, CD81, CDK5R1, CFAP298, CLEC4D, CLEC5A, COXFA4L2, CSRP3, CXCR2, DAAM2, DBNDD2, DCHS1, DDIT4, DEPDC1B, DERA, DKK4, DND1, DOK3, DYNC2I1, EDC4, EIF4G1, EOMES, EPB41, EPHB2, ERCC5, ERH, ETAA1, ETFDH, ETNK2, EZH2, EZR, F2, F2R, FABP3, FAIM2, FBXO4, FBXW11, FBXW8, FFAR3, FGF10, FGF7, FH, FKBP6, FKBPL, FLT3LG, FLVCR1, FOXF1, FOXG1, FOXL2, FRMD7, FZR1, GATA1, GFI1, GLI2, GMFB, GPR35, GRAMD1C, GRB2, GRIK2, GRM4, GSK3A, GSK3B, GTPBP4, H4C5, HADH, HAPLN2, HAUS7, HDAC4, HEXA, HIC1, HLA-B, HLA-DRB1, HLX, HMGCL, HMGCR, HNMT, HNRNPD, HOXA6, HOXB3, HRNR, HSF1, HSPA14, ICAM1, IFNA2, IFNG, IFNL2, IFNW1, IFT140, IFT54, IGBP1, IGF1, IHH, IL1B, IL2, IL2RA, IL36R, IL3RA, INHBA, IPO5, ITGAM, JAG2, KCNH5, KCNJ11, KCNJ14, KCNN4, KEAP1, KIRREL3, KLF15, KRT18, KRT8, KRTAP1-1, LDB1, LEMD3, LGALS9, LONP1, LRP1, LRP6, LRRN1, LTBP3, LYN, MANBA, MAP2K3, MAP2K5, MAPK1, MAPRE3, MAST2, MCEE, MECP2, MEF2C, MEFV, MEIOC, MEIS1, MEIS2, MELTF, MFF, MGST2, MID1IP1, MRE11, MT1A, MTMR2, MUL1, MYBL2, MYH2, MYH4, MYO1C, MYOC, MYOM2, MZT1, NAIP, NAPB, NAPEPLD, NDST1, NEFL, NFATC2, NKAIN3, NME4, NME9, NODAL, NOL6, NOS2, NOTCH1, NPNT, NR0B2, NRP1, NSMCE2, NTN1, NTSR2, OPA1, OPRK1, OR1L6, OR2L13, OR4M1, OR5C1, OR5M9, ORC6, P4HA1, PABPC1, PARD3, PARP11, PBX3, PCIF1, PDPK1, PEBP1, PGF, PHIP, PICK1, PIGT, PIK3CD, PINK1, PINX1, PLA2G1B, PLEKHN1, PLK1, PLPP1, PLPPR2, PRCC, PRDM1, PRDX2, PRKAA2, PRKAR1A, PRKAR1B, PRLH, PRNP, PRORP, PRSS3, PSMB5, PSMB6, PSMC1, PTEN, PTH1R, PTK2B, RAB3A, RAD51B, RAP1B, RAPGEF2, RARA, RARB, RARG, RASAL3, RBBP8, RBX1, REST, RFX6, RGS4, RHOBTB2, RHOH, RHOU, RIPK2, RNF180, ROBO2, ROCK2, RP1L1, RPA3, RPL34, RPS28, RPS6KA3, RRP1B, RRP36, RYBP, S100A8, S100A9, SART1, SCIN, SCX, SEC24C, SENP6, SERINC2, SETD2, SFRP2, SFRP4, SFTPA2, SGIP1, SH3PXD2B, SHANK1, SHH, SIRT1, SIRT2, SIX4, SLC24A2, SLC25A5, SLC38A4, SLC6A13, SLC8A1, SMAD7, SMPD3, SMYD2, SNCA, SNRPB2, SNTB1, SOD1, SOST, SPARC, SPINK1, SPINK4, SPRR2B, SPTBN4, SPTBN5, SRSF3, STARD9, STAU1, STK24, STOX1, STYXL1, SYCP3, SYK, SYP, SYT17, TAB2, TCIM, TFDP1, THBD, THBS4, TIMP3, TMEM67, TNFAIP3, TNFSF14, TNN, TRIM37, TRIM46, TRIM72, TRPM4, TSC1, TSC2, TSPAN6, TSPO, TUBB, UBE2I, UCN, UIMC1, UNC5B, UNCX, VEGFA, VIL1, VWA2, WNT5A, WNT7A, WT1, YBX3, ZC3H12A, ZNF423
Column: bt-30-1-98-supple2.xlsx-GO_BP-Unnamed_359

Genes (370): ABCD1, ABHD1, ABHD17C, ACAP2, ACSL3, ADAMTS9, ADGRG6, AGO2, AKIRIN2, AKT2, ALDH1A2, ALOX5AP, ALX4, AMIGO1, ANXA2, APOA1, APOE, APP, AQP1, ARHGEF11, ARHGEF2, ARHGEF5, ARID4B, ASH1L, ATG5, ATP11C, ATP8A2, ATRAID, ATXN2, AVP, AXL, BACE1, BAG4, BCR, BLM, BNIP3L, BOK, BRCA1, BRD4, BTRC, CACNA1D, CASK, CBY1, CC2D2A, CCL20, CCL7, CCN3, CCNI2, CD46, CDC42EP4, CDHR4, CEP97, CHFR, CHRD, CIITA, CLDN14, CNOT11, CPLX4, CPNE6, CRADD, CUL7, CUX2, CXCL9, CYP26C1, DAZ4, DDR1, DISP3, DKK1, DKK3, DMTN, DNAJA1, DNAJC1, DOC2B, DROSHA, ECE2, EIF4G2, ELANE, ELAVL1, ENPP2, EPB41L2, EPC2, EPN1, EPO, ERCC6, ERLEC1, EXTL2, F2, F2R, FADD, FAM20A, FAP, FAS, FBXO4, FBXO43, FCGR2B, FEN1, FERD3L, FFAR1, FFAR2, FGF20, FGF8, FGFR2, FLVCR1, FMN2, FOXA2, FOXD1, FOXD3, FOXF1, FOXO1, FXR1, FZD5, FZD7, GATA3, GCC2, GLI3, GOLGA2, GOLGA7, GOLPH3L, GPIHBP1, GPR88, GRB7, GRIN1, GRM5, GSK3B, H4C13, HABP4, HAVCR2, HEXA, HEXB, HIP1, HIP1R, HLA-C, HLA-DRB3, HMGB1, HNF4A, HNRNPA2B1, HNRNPL, HOXA7, HOXB7, HP, IFNA4, IFNL3, IFRD1, IFT46, IFT57, IGF1, IGF2, IGF2R, IL10, IL2, IL3, IL5, IL6, INHBB, ITGB1, JUNB, KCNJ12, KCNJ15, KCNQ1, KCNQ5, KDM6B, KRI1, KRT81, LIG4, LPIN3, LRP2, LRP5, LRP6, LSM5, LTF, LYN, MAG, MAGEA2, MAP1LC3C, MAP2K6, MAP3K3, MAP3K5, MAPK3, MARK4, MBD3L5, MELK, MEN1, MET, MRPS14, MSH2, MSH6, MT1B, MTOR, MXI1, MYADM, MYC, MYH6, MYLK3, MYO1C, MYO1E, NANOS1, NDC1, NDFIP1, NDUFA13, NEDD8, NEGR1, NEO1, NEUROD1, NFATC4, NOTCH1, NOTCH4, NPTXR, NSMCE2, NTNG2, NUBP1, OPRK1, OPRL1, OR14A16, OR1K1, OR5C1, OR5M10, ORC3, PAFAH1B1, PAK5, PALLD, PANK4, PARN, PDCD1, PDGFRA, PDK2, PDK4, PDSS2, PGR, PHF19, PHF24, PIK3CG, PIP4P2, PLA2G2A, PLAU, PLCB1, PLCH1, PLOD3, PLXNA2, PNP, POT1, PPARA, PPM1F, PRDM15, PRKAG2, PRKAR2A, PRKCD, PRKD3, PROX1, PRPF4, PRTN3, PSMB2, PSMB6, PSMB7, PSMC2, PSMF1, PTN, RAB17, RAB3B, RAB8A, RAF1, RARA, RARG, RARRES2, RASA1, RBM38, RC3H1, RECK, RECQL, RELN, RFX3, RGCC, RHOA, RHOQ, RIMS2, RNF11, RNF215, RNF31, RPL24, RPL35A, RPS19, RPS3, RSL24D1, RUFY3, S100A9, SCARB2, SCN1B, SCPEP1, SCRT2, SELENOT, SFRP1, SFTPD, SHANK1, SHANK2, SHARPIN, SIPA1, SLC12A9, SLC25A6, SLC39A1, SLC7A1, SLC7A11, SLC9A1, SLIRP, SLPI, SMAD7, SMURF2, SNRPC, SOCS3, SOD1, SORL1, SOS1, SPOCK1, SPRR2D, SPX, SRI, SS18L2, STOX1, STX4, SYAP1, SYNE2, SYNGAP1, SYNPO2L, SYT1, SYT4, TCAP, TENT4B, TESC, TFDP2, TFE3, TIMP4, TLR1, TNF, TNFSF4, TNFSF9, TNPO1, TNRC6A, TNRC6B, TP53, TP53BP1, TP63, TPH1, TPO, TRIB2, TRPV2, TRPV4, TSHR, TUBB2B, TXK, UBAC2, UBE2V2, UCP2, USP21, USP28, USP7, VEGFD, VMA22, VNN1, VPS25, VSNL1, WARS1, WASHC2A, WNK1, WNT1, WNT7A, WNT7B, YWHAG, ZBTB7B, ZC3H12A, ZEB2, ZFP41, ZNF438
Column: bt-30-1-98-supple2.xlsx-GO_BP-Unnamed_360

Genes (365): AARS2, ABCD1, ACACB, ACE2, ADCY10, AFDN, AIF1, AIPL1, AKR1C3, AKT2, ALOX12B, ALOXE3, ALS2, ALS2CL, ANG, ANK2, ANO1, APEX1, APOB, APOE, ARK2C, ASAP2, ASCL1, ATAD2, ATP6AP1, ATP6V1F, ATXN3, AZU1, BAD, BAG5, BAMBI, BCKDHB, BCL10, BECN2, BICD1, BOK, BRCC3, BTBD3, C1S, CACNB2, CADM4, CAPN3, CARD10, CASR, CAV3, CAVIN2, CBFB, CCKAR, CCL11, CCL21, CCN3, CCNJL, CCR2, CD59, CD69, CDK5RAP2, CEMIP2, CEP135, CEP290, CFAP157, CLIP1, CORO1C, CRTC1, CRTC2, CUL2, CX3CL1, CYB5R2, DKK1, DKK2, DMTN, DUSP22, DYNC1LI1, EBF2, EIF2AK3, EPPIN, ERBB2, ERC1, ESD, ETNK2, EVL, F2R, F2RL1, FABP4, FAM89B, FBLN1, FBXO43, FGD2, FGF2, FGF9, FKBP1B, FLNA, FMN1, FMR1, FOLR1, FPR2, FUCA1, GADD45B, GAL, GBA1, GGTLC3, GHRL, GMFG, GPAT2, GPC3, GPRC5B, GPT2, GRAMD4, GRB10, GRHL3, GSN, GSR, GTF2H2, H4C14, HAND1, HECW1, HEXB, HIC2, HINT1, HIPK2, HLA-DQB1, HLA-DRB4, HMGB2, HNF4A, HNMT, HNRNPF, HOXA11, HOXD11, HTR1B, HTR2B, IFNA5, IFNE, IFNL1, IGF1, IGF1R, IGFBP2, IKBKB, IL10, IL13, IL17D, IL2RA, IL4, IL5, IL5RA, IL6ST, INPP5B, INTS3, IST1, ITGB2, JCHAIN, KCNE2, KCNJ13, KCNJ16, KCNMB4, KCNQ2, KCTD6, KIDINS220, KIF26B, KIF9, KLF15, KLHL25, KRT18, KRT82, KRTAP9-9, L1CAM, LCMT2, LGMN, LRP5, LRP6, LRPAP1, LUM, LYZ, MADD, MAP1A, MAP2, MAP2K7, MAPK7, MDM2, MEOX2, MESP1, MFN2, MFNG, MID1, MIF, MIOX, MLLT6, MMD, MSH3, MT1E, MVP, MYB, MYH7, MYO10, MYOC, NANOS1, NBN, NCAPG2, NDRG2, NEUROD2, NFATC4, NFE2L1, NIN, NKX2-8, NLRP2B, NOC2L, NOX4, NPTN, NT5DC2, NT5E, NUCB1, NUP188, ONECUT2, OPRM1, OR1K1, OR2A5, OR5M1, OTUD7B, P2RY12, PAPPA2, PARP10, PAX5, PBK, PCK1, PDE6B, PDGFA, PDK4, PHLPP1, PI4K2B, PID1, PIH1D1, PIK3R1, PIWIL2, PLCB1, PLSCR1, PNP, PPARD, PREX2, PRKACA, PRKAG1, PRKAR2B, PRKCE, PRPF3, PSEN1, PSMB3, PSMC3, PSMD10, PTK2B, PXDN, PYCARD, RAB11A, RAB13, RAB30, RAB3GAP1, RAB7A, RAC2, RAP2B, RARB, RB1, RBBP4, RBM10, RDH14, RELN, RGN, RHOA, RHOH, RIMS1, RPL37, RPS27A, RPS6KA4, RPS6KA6, RRAD, RSF1, RTKN2, RTN4R, RTP5, RYK, SAA1, SCGB3A1, SEMA3D, SEMA5A, SEMA7A, SERPINB5, SERPING1, SETD1A, SETD6, SFN, SFRP1, SFRP2, SFTPD, SHC1, SHPK, SHTN1, SIX4, SKA2, SLC17A7, SLC40A1, SLC5A7, SLC7A2, SLITRK2, SNCA, SNRPD1, SOX11, SOX9, SPDEF, SPINK1, SPIRE1, SPO11, SPP1, SPRR2E, SRC, SRI, SRSF4, ST6GALNAC6, STAC, STARD5, STAT1, STEAP3, STING1, STOM, STPG4, SYT4, TACO1, TAOK1, TARDBP, TAS2R13, TAT, TBX20, TGFB1, TLR2, TMEM176B, TMEM38B, TMSB10, TNFAIP3, TNFRSF14, TNFRSF18, TOMM20L, TONSL, TP53BP1, TRARG1, TRIM32, TSR2, TTLL3, TYMS, TYRO3, UBE2J1, UBE3A, UCHL5, UCP2, UNC13A, UPF1, UQCC2, USP21, USP5, VANGL2, VGF, VSIR, WAS, WNK4, WNT2, WNT5A, WNT7B, WNT8A, YWHAH, ZBTB32, ZCCHC8, ZNF485
Column: bt-30-1-98-supple2.xlsx-GO_BP-Unnamed_361

Genes (369): ACACB, ACHE, ACOD1, ACOX1, ACTN1, ADIPOR1, ADTRP, AIDA, AIRE, ALAD, ALDH1A1, ALDOC, ALK, ALOX15, AMBP, ANAPC5, ANK3, ANKRD1, ANPEP, ANXA1, AP3D1, APOA2, APOBEC1, APOE, APP, AQP11, ARC, ARHGEF2, ARHGEF7, ARRB2, ATF3, ATG3, ATM, ATP1B4, ATP5PB, ATP6V1A, ATXN3, AVPR1A, AXIN2, BAD, BAG2, BAMBI, BARHL2, BBS7, BDNF, BMP2, BMP4, BPTF, BTK, C1QC, C2, C5AR1, CA2, CACNA2D2, CAPRIN1, CASP8, CASQ1, CASR, CAV1, CCDC66, CCL1, CCL13, CCL22, CCND1, CCNK, CD200, CD2AP, CDK1, CEP126, CEP131, CEP41, CFC1, CHMP6, CLCC1, COL5A3, CORO1C, CPAMD8, CPEB1, CPEB3, CPNE5, CPTP, CRTC3, CTU1, CUL7, CXCL9, CYB5R1, CYP2S1, D2HGDH, DCDC2, DDI2, DND1, DPYSL5, EIF2AK2, EIF2B3, ELN, EML1, ENPP1, EOMES, EPHX2, ERBB3, ERN1, F2RL1, F3, FABP1, FAT1, FBXO45, FBXW8, FES, FFAR3, FGF10, FGF21, FLNA, FOXB1, GAPDH, GEN1, GJA10, GLE1, GLG1, GNL3, GNPTAB, GOPC, GPAM, GPER1, GRB14, GRB2, GRIK5, GRN, GSPT2, GSTM2, GUCA1A, HAND2, HEY2, HGF, HLA-DRB5, HLA-E, HMGB1, HMGB3, HMX3, HNRNPM, HNRNPU, HOMER1, HOOK3, HOXB1, HOXD13, HPCA, HSF1, HUS1, IFITM1, IFNA6, IGF1R, IGFBP7, IGSF22, IKBKB, IL11, IL15, IL17RA, IL17RC, IL1A, IL36R, IL4, IL4R, IL6, ILK, INSL3, ITGB3, KCNJ14, KCNK1, KCNK10, KCNQ3, KDM1A, KDM3B, KLF4, KMT2B, KRT19, KRTAP26-1, KRTAP4-6, LAG3, LCN1, LEMD2, LIN9, LMO1, LMO3, LMOD2, LRP5, LTF, LY75, LY9, MAPK1, MAPK15, MAPKBP1, MAPT, MCF2, MFGE8, MGST1, MMP28, MSH4, MT1F, MTMR4, MTMR8, MYC, MYH8, NAT8, NCK1, NCKAP1L, NCOA1, NCSTN, NDRG3, NEIL2, NELFE, NENF, NF1, NFE2L2, NFIB, NFRKB, NKX1-1, NPY2R, NR3C1, NSUN3, NSUN4, NTHL1, NTRK1, NUP133, NUP214, NUP62, OAZ1, OR13G1, OR2A5, OR9G1, OXT, P2RX2, P4HB, PARP16, PBX1, PCK2, PCP4, PCSK1, PDGFB, PDPK1, PDXP, PHF19, PHF24, PHF8, PIK3R5, PKIA, PLA2G1B, PLA2G2E, PMAIP1, PMCH, POFUT3, PPP1R10, PPP1R1A, PPP3CA, PRKCA, PRKCZ, PRR11, PSAP, PSEN1, PSMB4, PSMB7, PSMB8, PSMC4, PSMD6, PSME4, PTK6, PUS10, PXN, RAB11FIP2, RAB9B, RALB, RAP1A, RAPGEF2, RARG, RASGEF1A, RBM24, RBP1, RELN, REST, REV3L, RFK, RIPK2, RNPC3, RPE65, RPL37A, RPL38, RTN4, S100A1, SCAF11, SCO2, SCRIB, SDC2, SEC24D, SELENOS, SEMA4A, SERPINE2, SERPINF1, SET, SFRP2, SHISA6, SHOC2, SHTN1, SIRT2, SLC17A6, SLC7A4, SMAD1, SND1, SNRPD2, SORL1, SOX17, SPATA31E1, SPINK1, SPN, SPOPL, SPRED2, SPRR2F, SRC, SRF, SRI, SRPX2, SRSF5, SSB, STAP1, STAT3, STC1, STC2, STK39, STOM, SUMO1, SYT10, SYT5, TAF7, TAOK1, TBK1, TCF7L2, TGFBR2, TIFAB, TLR3, TMEM100, TMEM131L, TMSB4Y, TNF, TNFRSF11A, TNFRSF4, TNNI3K, TP53, TRAK1, TRIM35, TRIM59, TRIM68, TRIM8, TRPC3, TRPM1, TRPV4, TTYH1, TYR, UCP3, ULK2, USP7, VIP, VIT, WDR35, WIPF1, WNK1, WNK3, WNT2B, WNT5A, WNT8B, XBP1, XKR8, ZC3H12A
Column: bt-30-1-98-supple2.xlsx-GO_BP-Unnamed_362

Genes (363): ACTB, ADGRB3, ADGRL1, ADIPOR1, ADNP, ADTRP, AGPAT5, ALDH1A1, ALOX12, ALOX15B, ALOXE3, AMBRA1, ANAPC7, ANGPT1, ANKRD1, ANXA2, APBB1, APCS, APEH, APOL6, APP, AR, ARHGAP11B, ARHGEF10L, ASAH1, ASIC2, ATF4, ATP6V1B1, ATXN1L, ATXN2, AURKA, AVPR1B, AXIN1, AZU1, BCL2, BIN1, BMP2, BPNT2, BTBD17, BTK, C3, C4BPA, CA7, CALM3, CASQ1, CAT, CBFB, CCL23, CCL24, CCL3, CD19, CD274, CD2AP, CD36, CDH1, CDK5R1, CDK5RAP3, CDKL3, CEP131, CIC, CPEB3, CROCC, CRTC1, CXCL12, CYP4V2, DDR2, DENND1A, DMAP1, DNAJB2, DNER, EIF2B5, ELOVL5, ENPP2, EPHA3, ERBB4, ESR1, ETF1, F2RL2, FAAH, FABP3, FADD, FAIM2, FAM162A, FAT2, FBXW11, FCGR2B, FGA, FGF12, FGF18, FHOD1, FLNA, FLT4, FNIP2, FOXE3, FOXO3, FOXO4, FOXP1, FRMD5, FSHB, FYN, FZD1, GATA2, GBA2, GBP1, GLA, GLP2R, GNL3, GPR149, GPR4, GPS1, GPX4, GRB10, GRIA1, GRIN1, GRK5, GSTP1, GSX1, GUCA1B, HAVCR2, HEG1, HEY1, HIF1A, HLA-E, HLA-F, HMGCR, HOXB2, HPD, HPGD, HPX, HTR5A, HYAL1, ID1, IDE, IDH1, IFNA7, IGF1R, IGF2, IGSF21, IL11, IL11RA, IL15RA, IL1B, IL1RAP, IL2, IL4R, IL5, IL6ST, ING4, INPP5K, IQCB1, IQGAP1, ISL1, JCAD, JPH2, JUP, KAT8, KCNIP2, KCNJ15, KCNK2, KCNS1, KCTD6, KLHDC8B, KLHL21, KNL1, KRT83, KRTAP2-1, LAMB1, LAMP3, LATS1, LCMT2, LDOC1, LIN28B, LOC102724197, LPAR3, LY9, LYN, MACF1, MAGOH, MAIP1, MAP1LC3B2, MAP2K5, MAPK3, MAPKBP1, MAPRE1, MBL2, MCL1, MCOLN1, MDFIC, MDM2, MEGF10, MLH1, MME, MMP3, MSH5, MSN, MT1A, MT1G, MUC20, MYH9, MYOM1, NCBP1, NEK2, NF2, NFATC1, NGF, NKX3-1, NLGN3, NOC2L, NOCT, NOX4, NTRK3, NTSR1, OAZ2, OGDHL, OPN1MW2, OR5AK2, P2RX1, PAFAH1B1, PAGR1, PAIP2, PAK1, PALS1, PCARE, PCDH15, PCID2, PCSK1N, PDGFB, PDGFRA, PDPK1, PEF1, PHACTR1, PIAS2, PID1, PIH1D1, PIK3CA, PINK1, PKD1, PLA2G7, PLAU, PLCE1, PLEKHN1, PLIN5, PML, PNOC, POLR1F, PPP1R11, PPP1R15A, PPP3CB, PPP4R2, PRDX2, PRKACA, PRKCB, PRKCZ, PRKRA, PRLR, PSEN1, PSEN2, PSMB5, PSMB8, PSMB9, PSMC5, PTCHD3, PTEN, PTGES, PTK7, RABGEF1, RAN, RAP2A, RAPGEF1, RBP4, RBPMS2, REG1A, RFC1, RGCC, RGS9, RHOJ, RHOU, RND1, RND2, RNF212, RPL14, RPL38, RPS27L, RPS6KA3, S100A10, S100A6, S100A8, SAFB, SCGB1A1, SCPEP1, SDF2L1, SEC22B, SELENOT, SEMA3E, SEMA3G, SERPINA5, SETD2, SFRP1, SFRP4, SGSM2, SH3BP1, SH3GL1, SLAIN2, SLC10A1, SLC6A15, SLC8A1, SLF2, SLX1B, SMAD2, SNRPD3, SNW1, SOSTDC1, SPIDR, SPINK1, SPRR2G, SPTA1, SREBF1, SRI, SRSF6, SSTR2, ST6GALNAC6, STAB1, STIM1, STT3B, STX1A, STX2, SULF1, SULF2, SUV39H1, SYDE1, SYT17, TARBP2, TBC1D10B, TFB2M, THBS1, TICAM2, TLR4, TLR7, TMEM100, TOP6BL, TPR, TRIM37, TWIST1, UBA52, UCHL1, UCP2, UFSP2, UQCR10, USF1, USP33, VSNL1, WDR48, WNK2, WNT10B, WNT2B, WNT3A, WNT7B, WNT9B, YTHDC1, YWHAB, ZEB2, ZFHX3, ZW10
Column: bt-30-1-98-supple2.xlsx-GO_BP-Unnamed_363

Genes (357): AAAS, AASDHPPT, ABCC8, ABR, ACSL1, ACTN2, ADGRL3, ADNP2, ADO, ALAS1, ALDOA, ALOX5, ANO10, APC, APOB, APOD, APOL5, APOM, ARPIN, ASH2L, ATF3, ATG3, ATP2B4, ATP6V1B2, ATP8A2, AXL, B2M, BAG2, BARX1, BCL2, BIN1, BIRC2, BMP10, BMP7, BORA, BRD4, BRINP2, BUB3, C4BPB, CACNA1A, CAMSAP3, CASP9, CCL11, CCL24, CCL5, CCN1, CCND1, CD180, CD46, CDC73, CDK19, CDK5R2, CDKL5, CEACAM1, CEP135, CEP72, CHMP1B, CIP2A, CITED1, CNOT1, CNOT6L, COX4I2, CXCL1, CYP2S1, DAZ3, DICER1, DISC1, DKK1, DKK3, DNAJC18, DYNLT1, EHD2, EMD, ENTPD6, EPHB2, EPS15, EREG, ERI1, ETV6, EXOC6, F3, FABP1, FASLG, FGB, FGD2, FGFR1, FKTN, FLNA, FLNB, FOSL1, FOXJ1, FOXK1, FPR1, FSHR, FZD7, GATA3, GBX1, GCG, GHRL, GIT1, GLRA1, GPHRA, GPS2, GRB14, GRB2, GRIA2, GRIN2A, GSK3A, GUCY2F, GYG1, HES6, HHIP, HLA-F, HLA-G, HMOX1, HOXB3, HPGD, HPX, HRG, HSD17B4, HSPA1A, ICOSLG, IFI27, IFITM1, IFNA8, IFT81, IHH, IK, IL12A, IL18, IL2, IL23A, IL33, IL36R, IL5, IL6, INHA, IST1, ITGA3, ITGB1, JAGN1, KALRN, KCNB1, KCNE2, KCNJ16, KCNK13, KCNK3, KCNS2, KCTD13, KCTD16, KIF4B, KIFAP3, KMT2E, KRT84, LAMP1, LAMTOR2, LAMTOR4, LCK, LEF1, LGR4, LHX9, LIN7C, LRRC7, MAGEC2, MAGI2, MAP3K11, MAPK7, MAPK8IP2, MARK2, MDM2, MECP2, MED19, MEX3D, MIF, MINK1, MMP2, MMP8, MPP2, MSH2, MT1B, MT1H, MTM1, MTOR, MUC20, MYADM, MYH10, MYT1L, NABP2, NCF2, NCK1, NCOA3, NCSTN, NDNF, NDUFAF8, NEDD4, NEUROD2, NFATC2, NFIB, NFKBIZ, NGFR, NIPBL, NLRP1, NONO, NRP1, NUDT1, NUP62, OLFM2, OPHN1, OR2A7, OR2B3, OR2V2, OR5B2, OSTN, P2RX3, PAK1, PAK3, PCM1, PCSK5, PDE4B, PDGFRB, PEX7, PHB1, PIGV, PILRB, PIM1, PKD2, PLAUR, PLCB1, POLA2, POTEI, PPFIA2, PPP1CA, PPP1R2, PPP2R3C, PRKAA1, PRKDC, PRNP, PROX1, PROX2, PRPF40A, PRUNE1, PSMB10, PSMB6, PSMB9, PTGIS, PTS, RAB21, RAB2B, RAB40C, RANGAP1, RAPSN, RBX1, RDX, REG1A, REG1B, RFC2, RFLNB, RGPD3, RIF1, RILP, RIMS1, RIMS2, RNASEH2C, RNF14, RNF4, RNLS, RPL23, RPL39, RYK, S100A9, S100B, SALL4, SCRIB, SCT, SDC2, SEC16A, SELENOS, SEMA3F, SEMA6A, SENP3, SETDB1, SFRP5, SGSM3, SH3BP4, SH3GL2, SH3RF1, SHMT1, SIPA1L1, SLC10A2, SLC35D1, SLC4A10, SMAD3, SNRPE, SNX5, SOCS6, SOCS7, SORBS2, SPEM1, SPHK1, SPINK2, SPRR3, SPRY4, SRC, SREBF2, SRSF1, SRSF11, SRSF7, SSTR4, STAC, STING1, STOML2, SUCNR1, SYCN, SYT17, TAC1, TARBP1, TAS2R5, TBK1, TCN1, TENM2, TESK1, THPO, TLR4, TLR5, TLR8, TMBIM6, TNC, TNFRSF12A, TP63, TRAF2, TRIM29, TRIM34, TRIM5, TRIM72, TRMT44, TTK, TULP1, TYMS, UBB, UFD1, UMPS, UNC5B, UQCRQ, URI1, VAV1, VDR, VGF, WNK1, WNT11, WNT3A, WNT7A, WT1, WWTR1, XPA, YBX2, YWHAE, ZDHHC14
Column: bt-30-1-98-supple2.xlsx-GO_BP-Unnamed_364

Genes (355): ACP5, ACSL1, ACSL3, ACSM3, ACTB, ADAM9, ADNP, AGO2, AKT1, ALAS2, ALDH2, AMIGO2, ANGPTL3, ANXA2, ANXA3, ANXA6, APOB, APOL4, APP, ARID5B, ARL5C, ARRDC3, ATM, ATP5MC1, ATP6V0C, ATP6V1A, ATP8A2, AURKB, AVPR2, AZI2, BAK1, BBS4, BEND3, BIRC3, BMP4, BMPR2, BNIP2, BRAF, C4A, C5, CACNA1A, CACNA1B, CACNG8, CALB1, CAMK2A, CAPN1, CATSPER4, CCDC22, CCL19, CCL25, CCL5, CCL7, CCNA2, CCP110, CDC26, CENPV, CISD1, COLGALT1, COX18, CROCC, CXCL12, CXCL2, CYP26B1, CYP4F2, CYRIB, DAZ2, DNAAF11, DOK6, EEF2K, EFTUD2, ENO1, EPHX2, ERBB2, F7, FAM3B, FASLG, FBXO33, FCER2, FFAR2, FGF2, FGFR3, FGFR4, FIG4, FLCN, FLRT3, FOXJ1, FPR2, FRK, FSHB, GALR2, GAS6, GAST, GBX2, GIT1, GLI3, GLRA2, GMFB, GOLGA5, GPC3, GPD1L, GRIA3, GRIN1, GRIN2B, GTF2I, GUCY1B1, GZF1, HEY2, HFE, HIPK2, HK1, HLA-G, HOXB4, HRAS, HRH2, HSD17B4, HSPA1B, HSPB1, IFNA10, IFNG, IGFBP3, IGFBP5, IL12B, IL1A, IL1B, IL6, IL7, ILK, INHBA, INKA2, INPP5J, INS, INTS13, ITPKA, IWS1, JAG2, KAT2A, KCNC4, KCNK1, KCNK12, KCNMA1, KIF4A, KL, KLF10, KLF4, LAMA1, LDB1, LDLRAD4, LGR4, LILRA4, LIMD1, LRRC8D, LYL1, MAP9, MAPK1, MAPK8, MAPKBP1, MECOM, MEF2C, MEFV, MEIS1, METTL14, MFN1, MGARP, MGST2, MICALL1, MLH1, MLXIPL, MMD, MMD2, MMP14, MMP9, MORC1, MOS, MPZ, MRPL37, MRPS25, MSH3, MSX1, MT1E, MT1M, MTRR, MUC21, MYH11, MYO16, MYO18B, MZB1, NCF4, NCK1, NCKAP5L, NEDD8, NFATC3, NFATC4, NKX2-2, NKX3-1, NKX6-1, NLRP1, NPTXR, NR1H4, NRP1, NSMCE2, NUPR1, OAT, ODF2L, OPRM1, OR2J1, OR5B12, OXR1, P2RX4, P3H1, PARP6, PAX3, PCYOX1, PDE4D, PEA15, PHACTR4, PHF1, PHYKPL, PI4K2A, PIGA, PIK3R4, PIN1, PLAC8, PLAG1, PLCG1, PLXNB2, POU4F1, PPP1CB, PPP1R16B, PPP1R35, PPY, PRDM6, PRDX1, PRKAA2, PRKCD, PRKD2, PRKDC, PRKN, PROP1, PROX1, PRPH2, PRXL2A, PSMB10, PSMB7, PSMC1, PTH, PTPN1, PTPRD, PUM2, PYCARD, PYCR2, PYGO2, PYM1, QDPR, RAB1B, RAB8B, RAP1A, RAP2C, RAPGEF1, RB1CC1, RELA, RET, RETN, RFC3, RFTN1, RNF6, RPL41, RPSA, RTF1, RYR1, S100A12, SAMHD1, SAP30L, SARM1, SART1, SCN1B, SCT, SEMA3G, SEMA6A, SERPINE1, SESN2, SF1, SFSWAP, SFTPA1, SH3GL3, SHANK2, SHANK3, SHMT2, SLC11A1, SLC24A3, SLC8A1, SLC9A4, SLITRK3, SMAD4, SNRPF, SOCS5, SOX17, SOX6, SPINT1, SRFBP1, ST14, ST8SIA6, STARD13, STC1, STK11, SULT1A3, TARBP2, TBXA2R, TCN2, TENT4B, TERF1, TESMIN, TFAP2B, TFAP4, TMEM106B, TMSB10, TNF, TNIK, TOPAZ1, TPRN, TRAF3, TRAF4, TRIM21, TRIM32, TRIM37, TRIM5, TRPV1, TRPV2, TSPAN6, TSPO, TUBA4A, TXN, UBC, UBR2, UHRF1, UNC13A, UROD, USF2, VANGL2, VCAM1, VCP, VEGFA, VNN1, VPS13D, VPS37B, VSTM2A, VWA2, WNT3A, WNT9A, WRAP53, WWC1, XRCC2, YWHAG, ZCCHC3, ZMIZ1, ZNF639
Column: bt-30-1-98-supple2.xlsx-GO_BP-Unnamed_365

Paper: PMC8724844 (part 93 of 138)
